Paper: PMC8144406
Source: Rummagene, which extracts columns of genes from supplementary tables. Genes are given as human symbols even where the study used another organism, and not in the table's order.

Column: 41467_2021_23171_MOESM4_ESM.xlsx-Supp_Data_8-Unnamed_6
Caption: we obtained 25 malignant ascites or pleural effusion samples from nine HGSOC patients (Fig. **1**)  Supplementary Data 1-11
Genes (13): ABRAXAS1, LPAR6, BRIP1, NBN, ATM, FNDC8, BRCA1, CHEK1, BRCA2, BARD1, ATR, ACRV1, TP53

Column: 41467_2021_23171_MOESM4_ESM.xlsx-Supp_Data_8-Unnamed_46; 41467_2021_23171_MOESM4_ESM.xlsx-Supp_Data_8-Unnamed_47
Caption: we obtained 25 malignant ascites or pleural effusion samples from nine HGSOC patients (Fig. **1**)  Supplementary Data 1-11
Genes (9): ATR, TP53, BARD1, CHEK1, ATM, BRCA2, BRIP1, NBN, BRCA1

Column: 41467_2021_23171_MOESM4_ESM.xlsx-Supp_Data_9-Unnamed_46; 41467_2021_23171_MOESM4_ESM.xlsx-Supp_Data_9-Unnamed_47
Caption: we obtained 25 malignant ascites or pleural effusion samples from nine HGSOC patients (Fig. **1**)  Supplementary Data 1-11
Genes (9): FOXO3, EPHA3, TP53, RHOA, EPHA7, RB1, SETDB1, KMT2C, ASXL2

Column: 41467_2021_23171_MOESM4_ESM.xlsx-Supp_Data_10-Unnamed_1
Caption: we obtained 25 malignant ascites or pleural effusion samples from nine HGSOC patients (Fig. **1**)  Supplementary Data 1-11
Genes (27): PTPRD, SOX21, LARP4B, MLH1, CASP9, FLT4, MYC, ERBB2, WT1, IGF2BP2, NF1, KRAS, RAF1, VHL, PIK3CB, PIK3CA, SOX2, KAT6A, CCNE1, AKT3, RB1, FANCD2, MEN1, NSD3, AKT2, GPC5, TNFAIP3

Column: 41467_2021_23171_MOESM4_ESM.xlsx-Supp_Data_11-Unnamed_19; 41467_2021_23171_MOESM4_ESM.xlsx-Supp_Data_11-Unnamed_25
Caption: we obtained 25 malignant ascites or pleural effusion samples from nine HGSOC patients (Fig. **1**)  Supplementary Data 1-11
Genes (22): MYC, EZR, PIK3CA, MAPK1, SMARCA4, B2M, CDK12, EP300, CSF3R, RB1, KMT2C, DNMT3A, TERT, PIK3R1, FEN1, ERG, SETDB1, KIT, ARID1B, DNM2, MUC4, ERBB4

Column: 41467_2021_23171_MOESM4_ESM.xlsx-Supp_Data_11-Unnamed_21
Caption: we obtained 25 malignant ascites or pleural effusion samples from nine HGSOC patients (Fig. **1**)  Supplementary Data 1-11
Genes (17): KIT, PIK3R1, TERT, ERBB4, SMARCA4, EP300, DNMT3A, MAPK1, DNM2, ERG, B2M, RB1, SETDB1, MUC4, CDK12, ARID1B, KMT2C

Column: 41467_2021_23171_MOESM6_ESM.xlsx-Figure_2b-Unnamed_0
Genes (1998): RPS8, PGGHG, CPVL, NAMPT, CEP295, SLC22A5, S100A4, IGFBP7, MYH10, FNBP1L, CEP162, CTSB, SELL, POU5F1, SOX9, APOC1, GDPD3, CD4, THSD7A, APOBEC3A, S100A10, CDH6, C1S, ARID1B, FOS, KDM5A, RSAD2, TANC2, CDC42EP3, LCP1, FRMD4B, AIF1, CD68, MRPS17, SLFN12, MYO1B, NASP, XRCC4, NOP56, NSG1, PLK2, GCLM, HERC5, DNAJC21, PRP4K, H2AC25, EPSTI1, PRDM1, PHF19, TUBB6, AKAP12, SEC11C, EMP1, LAPTM5, HLA-A, HECTD2, GCC2, CHD2, ELAC1, ASPM, MAP2, RPS4X, CHST15, TMEM38A, CCDC144A, FOSL1, MPHOSPH9, IQGAP2, ENC1, SPAG5, C21orf58, TUBB, RASA3, NCF1, KRT7, ZBTB10, VPS53, AGO3, DENND1B, FOXM1, BCL2, CAVIN1, RNF150, HMGA2, MAPK6, ST3GAL1, HTR3A, MYL6, MAFB, TNFRSF11B, EEIG1, SAP30, HSPA5, FKBP11, SMAP2, SH3BP5, ZNF92, CDK6, GAPDH, DMKN, LIMD2, MBD5, RPL3, IER5L, PLPP3, MANF, SPC24, LIMCH1, NEXN, RDH10, LRP1, NCCRP1, FTL, BDP1, NEURL1B, ATP10D, CDCA2, CREBZF, SLC7A8, KIF23, APOL1, PDE4B, MYRF, BCL11A, MMP7, HOXB4, H2BC5, CD83, GNA15, ATAD2, NQO1, RAB11FIP2, HMGA1, DEDD2, OPTN, AXL, IGFBP4, PLIN5, DSP, HMGN3, GTF2H1, IFIT1, ABL2, PERP, FANCI, FRAS1, DYNC2I1, TAF7, ERP27, DUSP6, RIF1, TM4SF1, RAB8B, GBP4, TCEAL2, DEF6, GOLGA4, PSAP, MEF2C, RORA, HJURP, PPIB, DHCR24, MSR1, FAM204A, ANKRD36, DEPDC1, CENPC, DENND3, PMEPA1, PLBD1, ACSL4, COL1A2, MPP1, HMGB1, ETS1, IVNS1ABP, KCNK6, UBE2S, LAMB3, TNFSF10, S100A13, SCG5, GCHFR, TIMP1, AQP3, NAA16, CDKN3, ENG, KIF14, ZCCHC24, TPM1, PLAT, THBD, H2AX, SPEF2, H2AC6, RIGI, CCND2, LRP8, CEP112, ARID4A, H1-0, BHLHE41, CPE, UACA, TMEM97, HSP90B1, WSB1, H1-10, DNAJA4, VCL, CD44, AAK1, HILPDA, EREG, ZFC3H1, CDC14A, DKK3, GLRX, HSPA1A, FAM43A, RPS14, LAYN, RGS10, SKIL, APOL3, DTL, CEP95, ZNF714, TNFAIP8, AFDN, PTPN22, HRH1, DNAH14, IKZF2, TPM4, AEBP1, OSR2, TPT1, SLC7A7, CDKN2C, NSUN6, SLC7A2, SMAD7, TUBA1C, GPX3, INPPL1, ALCAM, PEG10, RNMT, CASP10, HSPA8, PIK3AP1, ARID4B, ZNF430, LGALS3, THEMIS2, CD63, SMOX, PDIA4, UTRN, RUFY2, SMC4, LIPH, LRRC8C, ZNF667, HSPA6, TSHZ1, HLA-DPA1, DMXL2, CENPU, LRRN2, MACF1, FGFR3, CDH2, KLF7, DDX24, ELF1, LUC7L3, PCNX1, SULF2, SLC7A11, PODXL, MCTP2, NRBP2, S100A6, SPOCK2, HMGCS1, PTTG1IP, LUZP1, TP53BP2, TYMP, CCNL2, HLA-DRA, UGCG, CTSC, OGFRL1, CPEB4, MYO1G, GDF15, XRCC2, RHOB, NFXL1, C2, EGLN3, CERT1, ALS2CL, MXRA5, ZNF254, TNFRSF11A, HLA-B, JUND, ADAM28, ARHGAP24, NRP2, BUB1B, EPCAM, BCAP29, DNAJC2, MUC1, TET1, CFAP45, MYADM, MED13L, LPIN1, SP110, RUNX1, NNMT, DSEL, SERPINB1, N4BP2L2, CLEC7A, GAS7, NCOA7, TMEM176A, PABPC1L, IRS2, HSP90AA1, ELF3, NF1, CXCR4, FAM227A, WNT5A, TGM2, ENDOD1, TCF4, PIF1, CCNYL1, B3GNT7, IRAK3, SLC1A3, LPCAT2, RAPGEF5, SLC38A1, HTRA1, CEP83, SBSPON, ARL4D, HAPLN3, ARL4C, SH2D4A, HIF1A, DGCR8, DRAM1, ADGRF1, ANP32E, ZBTB16, VASN, USP18, BAZ2B, RYR2, CFLAR, BEX3, ANGPTL4, TAF1D, GOLGA8A, SLC6A6, EPS8L1, FAM107B, PGM2L1, CCDC191, ARHGAP31, ZEB2, CLDN10, NUAK2, SAMHD1, PLTP, GEN1, CTSH, LST1, CYP27A1, SPC25, SOX4, BMP2K, GOLGB1, VIM, PDE4D, PRUNE2, GBE1, RAP2B, PAN2, SRGAP1, EEIG2, EGFL6, FXYD3, CDC25C, HLA-DPB1, LXN, NFKBIZ, COL27A1, PILRB, CNEP1R1, SOX17, FUS, KRT17, ANXA2, SIRAL2, CD47, SAMD11, PHACTR2, TRIB3, FABP5, TBK1, CPD, FJX1, RASGEF1B, SESN2, COL4A2, CDCA5, SULF1, TET2, ITGA2, KLF9, ERAP2, RAD51AP1, MYSM1, PPP1R9A, USP49, RNASE1, CCDC146, BARD1, CHCHD10, S100A14, SASH1, ZNF141, IER5, LYZ, NPDC1, ITGAX, CLIC3, SLC43A3, NIPBL, FLNA, SH3BP2, ITGA3, ITGB1, AURKA, SRSF10, NPW, AQP1, MESP1, BTK, NIBAN2, KAT14, TEX9, TMEM231, ASRGL1, BACH1, WT1, ENO2, TRIM33, ARHGAP18, TACSTD2, SPAG9, PARP14, GCNT2, CMYA5, CCL28, FAM111B, ZNF121, INTS6, ZFAND2A, FBP1, KIFC1, CITED2, GTF2H5, CMTM3, IL4I1, CSF1, RASGRP1, LPAR6, SOX6, FOXC1, MAL2, ITGB8, VEGFA, NUFIP2, CA9, SNX10, ZNF708, ICAM3, FBXO2, VTCN1, TEAD1, TFRC, FAM20A, KRT16, APOBEC3G, CLEC2D, CARD8, PLK1, TSC22D3, COTL1, TTC28, BHLHE40, LTB4R, ARHGAP32, FBLN2, CCDC18, E2F8, MUC20, TTF2, CELF2, MTHFD2, USP12, LPXN, NFATC2IP, IFITM1, PTGES, ZRANB2, NLRP1, GPNMB, SPTBN1, ERCC6L2, BRIP1, ARRDC4, FOXN2, ANXA5, FHAD1, ZC3HAV1, AKAP6, ICAM2, IFITM3, HSPH1, COLEC12, FAM161A, DNAJB9, RICTOR, HIPK2, CDKN2A, PNRC1, COBLL1, ZNF852, CDC6, LCORL, ALDH2, LYST, TXNRD1, ATRX, CDC42SE2, THBS1, EFHC1, PRDX1, SGO1, TROAP, SHOC2, RBM25, PDLIM1, PLAC8, VPS36, SLC39A10, MT1F, KHDRBS3, BRCA2, LACTB, UHMK1, KLK10, FSTL1, SVIL, TRIM52, PPA1, CHD9, SOCS3, PTPN4, ZNF844, DUSP2, DNALI1, CAVIN2, WEE1, MXD3, SGO2, MFGE8, HLA-F, SLC16A6, H1-5, PLXNC1, KRT19, B3GNT5, POLQ, RGS2, ZFHX4, PHLDA1, CKAP2, PTGER1, ZMYM2, AHI1, EFNA1, NEBL, H2AZ1, TK1, EZR, ASAP1, IL1R1, LEMD1, ZNF331, PTGIS, PTPRE, DDHD1, ABCG1, AKAP19, IKZF3, NDE1, GADD45A, CLDN4, PTAR1, JMJD1C, NRIP1, LAMA5, CENPN, RPS6KA5, SHPRH, NUCB2, ARGLU1, CCDC88A, FGFR1, VMP1, ZNF506, OFD1, ASAH1, KRT5, LYPLAL1, RALGAPA1, ST6GALNAC1, ALPL, KIF4A, SMOC2, PTX3, SHFL, PTTG1, VLDLR, TIPARP, KIF20A, ZNF33B, TMEM176B, C1orf21, BPTF, PCSK7, ANKRD26, FKBP4, IGFBP5, FOXP1, SLC4A11, C1orf162, ME3, DDX11, ATP2B4, CCSER1, MST1, AKR1B1, LDHA, LCOR, PROM1, PTGS1, C1R, ZNF726, EPB41, SERPINE1, MKI67, PRSS23, KLF4, MCOLN3, CALD1, NFKBIE, PPFIBP1, HLA-DMA, CRYAB, XDH, TFPI2, TSPYL2, IFIH1, LONRF2, IL6R, GPAM, POU2F3, CIMAP1B, ETV7, DOK2, AKAP13, CLGN, PTMA, CTHRC1, CYLD, LYRM1, PHLDB2, HMGN2, CEP152, SMIM5, RPL23A, TRPS1, NMU, FAM111A, SLIT3, P2RY1, ZNF37A, RNF207, SLC31A2, HKDC1, RPS19, TSPAN4, ARHGEF28, SLC48A1, SPATA13, MEST, MBNL1, IFI44, FCMR, PFKFB3, KRT18, ESCO2, ATP1B1, IGFBP6, TGM1, VWA1, CEP128, HHEX, SLC16A1, PLAU, FYB1, MACC1, CENPF, FBXO5, ID2, PLEKHG3, ATF7IP, LACC1, PTPRC, POU2F2, ADAMTS5, NUCKS1, LYNX1, RPS23, MTSS1, TNNT1, CISH, RAPH1, ATF3, CD82, ELOVL5, ADAMTS1, RPS3A, SLC25A37, DAB2, ZBTB20, KIF2C, CHEK1, TFAP2A, ANPEP, TP53INP1, BIRC3, GPATCH2L, PIM3, CDON, PUS7L, HEG1, IER3, RPS27, ITM2C, TUBA4A, PTP4A3, RUFY3, AHCTF1, ZNF503, CST3, ASPH, TMEM45B, HSPE1, CEP290, RANBP17, C1orf116, TAGAP, RPL29, MGLL, RFX3, ARHGDIB, XRN1, MUC16, RPS3, ANKRD37, REL, DSG2, MAP3K8, TACC3, PALM3, HELB, DNM3, HLA-DRB1, LIMA1, KRT8, SPATA6L, RHOV, ADAMTS15, MDFIC, OSMR, MAOB, PLK3, RBM12B, SUCO, SH2D2A, FHIP2A, KIF20B, TPD52L1, TUBA1B, ITIH5, FILIP1, YOD1, CNOT6L, GADD45B, RARRES2, SLFN11, CCP110, NCAM1, FCGRT, KLK6, RNPC3, CCNB1, S100A8, CALR, PLS3, FAM76B, PER2, SELENOM, ZNF879, TLR2, USP15, WIPF1, ATF7IP2, BIRC5, TNFSF13B, ERFE, KCTD12, SLC12A8, OAS3, OAS1, CRELD2, KDM6B, KRT15, PIK3R1, PRKCH, NIBAN1, CDCA7, C19orf33, PCM1, AURKB, AHNAK2, RSF1, DNAJB1, ATF4, CLU, GBP3, HMOX1, SEMA3C, CERK, BPGM, SAMD4A, FBXO32, ITGB4, RTKN2, MCM5, GATA6, CCDC25, SPARC, MAFG, LMCD1, DOCK5, DLGAP5, SLC15A2, CYP1B1, NAV1, CDCA3, SYCP2, GAS2L3, CAPS, DOCK4, PLCE1, APOL6, RUNX3, GABARAPL1, EIF2AK4, ZFP36L1, S100A9, GPRC5C, ZNF836, SRGN, CAST, UPK1B, ATF5, PRR11, SYTL3, SPEN, CSRP1, DDX60L, PTN, UPP1, CBLB, RIMKLB, CEBPD, PARP8, HSPG2, FSCN1, ITGB2, OTUD1, IER2, JUN, MYBL2, ANK3, SOD2, MTO1, KCNQ3, F3, GLIPR1, RBPJ, CLK4, E2F7, ZNF281, CRTAC1, HMGB2, PHACTR1, PDZK1IP1, EPHA4, SPINT2, N4BP2, PCDH7, ANXA1, VAMP5, ZGRF1, FAM110B, KIAA0586, SPTLC3, ZRANB1, CD22, GINS2, ZFP36L2, ZNF841, HYCC2, APLP2, RPS6, GOLGA8B, CHTF18, DZIP3, ANKRD44, IL18, SLC2A6, COG6, EIF1, RABGAP1L, BTG1, LGALS1, STK17A, MDM2, ERO1A, TRAF5, CD81, STING1, AFAP1, ZNF397, ZNF112, CEP55, SNCG, DUSP5, KIF15, CKS2, ORC6, CCDC170, RECQL4, TNFAIP2, NKTR, ATXN1, LAT, PHLDA2, GADD45G, SDF2L1, BICD1, CTSD, HES6, PAX8, MYO9A, ZNF195, BMP7, ZDHHC17, ADGRG6, SLA, TMX4, MLKL, PLEKHO1, MSLN, TGFBI, MIS18BP1, COL6A2, NAA15, ARL13B, AGR3, ACSL1, DPYSL2, QSOX1, POLR1F, TUBB2A, IL10RA, SPRY1, ATM, IL2RG, CNTRL, KDR, ECHDC2, TNFRSF12A, ARID5B, PRKAB2, ARAP2, TAP1, CPM, ZNF512, CBR3, EIF5A2, DNAH5, MYO6, KLK7, CREB5, SYNJ2, CFI, CFD, PDE7A, LSP1, STMN1, PCLAF, HLA-DQB1, DSC2, TTC14, ODC1, SATB1, GDA, PRDM2, BCL6, KRT80, KIF18A, PNPLA8, MCM10, TCEAL4, ZNF407, ADAP2, DNAJB4, TMPO, EPHB3, PREX2, RDH13, RPL39L, CCDC80, PPP6R2, CHI3L1, ZNF587, HPSE, NDC80, CEBPB, ARHGAP11A, RCN3, SERPINA1, CRABP2, CLK1, PPM1F, RPL34, H4C3, TRIM22, CST6, USP1, CP, FADS1, BNIP3, CD99, EXPH5, IKZF1, TNFRSF1B, NEK2, CCNL1, ITGAM, CDKN1A, IGF2BP3, NFKBIA, KLK11, FICD, RAC2, SEPSECS, ZRANB3, MAF, SLFN13, CCDC68, KLHL24, WARS1, PPP1R16B, LAPTM4B, SEMA5A, PSMB9, ZNF280C, CD40, CFH, EFEMP1, PTMS, LMNA, GLUL, GMFG, MORN2, HBEGF, MAL, ADAM19, TRA2B, KIFC2, RAB31, VNN1, SGTB, MEIS2, SERTAD1, SQLE, HCST, APBA2, HELZ, RPS27L, RNF217, LMO7, SLC1A5, CCDC91, KDM3A, EMB, CDC20, EMILIN2, LMAN1, LYPD6B, UBC, RGS3, VWCE, GPCPD1, RNASET2, CDKN2B, TMCC3, PAPLN, IGF1, CLDN16, RPL22L1, ANKH, SERPINB2, PTGDS, SIRPA, PJA2, SRFBP1, RNF144B, MT1M, PELI1, FCER1G, ADM, SEMA3E, CCNA2, GCNT3, MBP, IFT38, DHRS9, NDRG1, NCAPG, RSRP1, ONECUT2, LRRIQ1, VPS13A, CFAP69, SETD2, PLP2, SERPINB6, SPRED1, CCND1, SLC39A14, SGPP2, PBK, NTNG1, RASSF8, CTSS, HSPD1, RND3, RPL32, PMP22, GCNT1, D2HGDH, ODF2L, CEACAM6, BEX2, TRANK1, ATP8A1, FIGNL1, FRMD6, HYCC1, PCNA, SETX, SORL1, MX2, FZD3, PSAT1, NMB, PLEKHO2, MX1, HLA-C, ARL6IP1, C12orf75, CCDC186, GLS, NFAT5, BCL2A1, PRG4, PRPF38B, PBX3, IFI6, TBC1D4, SLC16A7, HELZ2, XBP1, TSPAN1, CKB, AQP9, CD36, TNF, FSTL3, FNIP2, RBM5, ID1, CKS1B, COL4A1, CCDC150, REC8, CCDC71L, DGKH, VPS13D, NCF4, DNAJA1, HSP90AB1, SESN3, SCGB1D2, MAP3K7CL, DBF4, IFI27, CENPE, IFIT2, FOXQ1, SLC3A2, LONRF1, SLC1A4, GLIS3, ATOSA, ITPR2, CENPA, MNS1, TTK, CENATAC, EPB41L2, SMAD9, TXN, NES, TAGLN, TNIK, SLFN5, ZNF431, GSN, ZNF275, BCL2L11, PLOD2, SLC11A1, SLC7A5, PTPN13, GNG11, ST3GAL5, IFRD1, CDK1, RPLP1, ZNF35, YPEL2, SDCBP2, HMBOX1, CFAP263, OAS2, CXCL17, IDO1, CHST11, LDLR, SERPINF1, STXBP6, GOLM1, DZIP1, CSNK1G1, FEM1C, ZNF326, H1-2, HCLS1, INO80D, HNMT, PCF11, SGK1, ZBED2, LILRB3, DOK5, PKIB, CLEC2B, FBXW7, THSD4, NINJ1, LNPEP, IL1RN, ARID5A, TMEM37, ZNF644, TRNP1, RAI14, KDM7A, HPS4, MDK, SLC34A2, MAD2L1, LRRFIP1, MAP9, PRKAA2, MCM6, PLIN2, CFB, PDK4, SELENOP, ADAM8, KRT23, SAMD9L, CPAP, NCF2, EIF4A2, TIMP3, PER3, ARHGEF2, RPS16, GPR137C, RFTN1, NCAPD3, LCN2, STAT1, OGT, SDC4, OSBPL8, CXCL1, BCAT1, IPCEF1, RARRES1, MT1E, CRYBG1, IFIT3, EPS8, UCHL1, SRGAP3, CAMK2D, MT2A, LRG1, STEAP4, ARL5B, TINAGL1, TYMS, MORC3, OASL, TSHZ2, HS3ST1, ARHGAP26, ANXA3, SAA1, DDB2, FOSB, GBP5, MYL9, MYC, APOE, HSPA1B, AHR, NR2F2, FN1, UQCRH, EDRF1, MXD1, RGCC, MAP4K4, CRIP1, USP8, IRF7, TUBB4B, FOLR1, MBNL2, BTG2, SASS6, COL6A1, ELL2, CYB5D2, CYBRD1, TMEM144, ZNF462, CHAMP1, SCGB2A1, PDIA6, CLDN1, DIAPH3, PCMTD1, CABP4, SRSF3, CELF4, PAG1, MELTF, CREBRF, CLDN3, KRT6A, LIF, CDC25B, JARID2, OXTR, DAAM1, CDK14, UBB, ELMO1, RPS12, EPHA2, IFITM2, CIT, SLC28A3, FBLIM1, CD74, AP1S2, JPT1, S100A1, ADRA2C, PCLO, UBE2C, PLAGL1, CALCOCO1, ID3, MYLK, TRIO, SQSTM1, RNF19A, DENND2C, ANKRD12, RPL13A, ARHGAP29, DNAJC3, WDFY2, CKAP2L, CLIC4, DOCK8, KCNMA1, IL32, DERL3, JAG1, FXYD5, NUSAP1, FGL2, EIF3K, PELI2, PSTPIP2, ATOX1, BORCS7, FBLN5, KNL1, ZNF519, DAPP1, ARRDC3, GNA13, FOXO1, CD38, PTPN12, GNG2, HERC6, CADM1, GPRC5A, HOXB3, RIPK2, XAF1, CEP78, LENG8, TRIM38, SELENBP1, HERPUD1, MLXIP, SP100, SCD, COXFA4L3, FST, DEFB1, NR4A2, CDK13, FTH1, HNRNPH1, SARAF, CENPW, ANKRD36C, DPYSL3, PRPF39, RECK, ZCCHC2, KRT4, PLEKHA4, GFOD1, BTAF1, LAMP3, PRKACB, PSMA6, KYNU, ADIRF, SLPI, WDR27, CCDC82, ITGAV, ZEB1, SYNE2, S100A11, EGR1, KIF11, KLK8, RPL21, LACTB2, KLF2, MECOM, BST2, TSC22D1, HMGB3, PLD1, PAPSS2, NABP1, FCGR2A, TMEM107, MUC4, FHL2, FER, SNAPC1, ZNF217, SYTL2, C3, SLC40A1, UBE2T, SLF1, RPL30, GYPC, LMNB1, RPL8, KLF5, TCF7, FOLR3, LYN, SPP1, NRP1, NFATC2, PLXND1, TMEM98, SCEL, TOP2A, PLA2R1, PNN, SMC2, LDLRAD4, SLC16A3, ADGRG1, ADGRE5, MARF1, SLC26A2, SIPA1L2, FILIP1L, E2F1, KIAA0232, SLC15A3, H2BC21, EMP2, TMEM67, FMN1, PALMD, COMMD6, MDM4, EIF4EBP1, SMG1, MFAP2, SFRP1, TIGD1, GJA1, DDIT3, IFI30, IGFBP3, ARF4, PIGL, SYNE1, SACK1D, FGF18, SFN, NPIPB5, OBI1, RGS5, STK17B, LGALS9, FMNL2, SERPINE2, ZNF292, LY6E, B2M, USP31, MCM3, SFPQ, HDAC9, NECTIN4, RPS27A, ZNF107, SH3BGRL3, SESN1, IL6ST, ACTB, TPX2, CXCL2, ADARB1, SLCO2B1, PLPP4, LDHB, SMIM22, MROH1, TMEM154, SMAD1, OSER1, MERTK, CDT1, CORO1A, SCNN1A, SFXN5, PRC1, CWF19L2, CENPM, ICAM1, ZNF418, CITED4, GAS1, ISG15, AHNAK, SAMD9, IRF9, DOCK7, TTBK2, MAN1A1, CASP8, FNIP1, CCDC14, MMS22L, SERPINB9, JAK2, CPNE8, LTBP2, RBM38, ZNF638, PIAS2, S100A2, RAMP1, SPTAN1, WFDC2, MAP2K3, COL12A1, LY96, BBC3, NECTIN3, NPTX2, TPPP3, MGST1, SESTD1, ATP10B, STAB1, RGS16, ARHGAP30, PHGDH, PTGER4, CSRNP1, DUSP22, MAP1B, SLC20A1, A2M, CCDC69, CTSL, MLH3, NPL, PGM3, RAB3IP, RBSN, PPP1R18, PLEKHS1, C6orf132, MYO1F, TPI1, HDGFL3, MALT1, BASP1, CSRP2, SLC43A2, ASNS, MCM4, NUF2, CD14, CA12, PRKCA, G2E3, BRCA1, GSTM3, CAMK2N1, NICOL1, INHBB, BTC, AGFG1, TUBA1A, SLC38A2, G0S2, ITGA5, TYROBP, LBH, CD37, TIMP2, MCM7, ZNF682, ID4, RASSF4, DSE, ZNF493, C1orf54, GTSE1, DYNC2H1, DST, CXCL8, MLPH, FLNC, CGNL1, ADAMTS9, TUFT1, TSC1, LHFPL2, H1-4, CA2, GBP1, TNFSF14, PCOLCE2, USP53, RBP1, ARHGAP25, SAT1, SELENOW, MEIS1, CLIP1, PIK3IP1, LRIG1, VCAN, CD9, ERRFI1, S100A16, ABHD5, TNFRSF14, NEDD9, CD69, RB1CC1, FBLN1, RHOU, EIF1B, IFI44L, CD55, ATAD5, PSD3, ZSWIM6, LPP, RFLNB, PTK2B, CCNE2, TNFAIP3, RAB11FIP1, BAG3, SH2B3, SERPING1, AVIL, LAT2, RAB32, PPP1R14A, TACC1, HMGCR, SLC2A1, SERAC1, ST6GALNAC6, PDP1, RFC4, RCAN1, DCDC2, CYBA, KLF6, SLK, VAV3, SMC1A, INTU, ZMAT1, MLF1, IFI16, ANKRD11, TGFBR2, ACKR3, APBB1IP, KLK5, BNC2, CCR1, SLC2A3, PLAUR, GALNT1, MGAT4A, TMT1A, CSTA, MON2, FGD6, EDN2, TRIB1, MYO5A, IGF2BP2, RAPGEF3, MAML2, TREM1, USP40, SRCAP, NUCLEOLIN, HMMR, SERPINH1, PAWR, FIGN, GNAQ, FERMT2, UVSSA, LITAF, MORC4, MARCO, NCALD, SLC4A7, SLC15A4, CLSPN, CAV2, ITSN2, PATJ, ZBTB41, IRF1, SREK1, SECTM1, AMOTL2, WTAP, BNIP3L, ITPR3, ZNF800, RPGR, FAM149B1, APOLD1, TMSB4X, PBX1, CAPG, QPCT, ZNF18, KMT2E, ALOX5, RGL1, RPS5, AGR2, CLDND1, DDIT4, PARD6B, JUNB, EMP3, MAFF, MARCKSL1, PPP1R15A, SACK1A, TLE4, CASK, INSIG1, DUSP1, ANLN, ECT2, NUP58, NR2F1, ZC3H12A, GSTP1, GNPTAB, AKAP9, PSMA7, TNFRSF25, NUPR1, NFKB1, HLA-DMB, HSPB1, CAV1, ABCA1, TPM2, WDR90, NCKAP1L, ITGB6, PCNX4, SRSF11, ITGB3, NR1H3, HIVEP1, STK4, MMP19, APOA1, KLF10, SDC2, PHLDA3, UCP2, ZNF83, RHPN1, REV3L, CDKN1C, SMCHD1, MYLIP, MET, CMPK2, LIPA, HES1, APOL2, CSTB, UBR5, MT1G, NR4A1, PLCB2, SOX5, CDKN2D, ETS2, UPK3B, DDX39B, SLC8A1, KPNA2, FGFBP1, MAT2A, PNP, PIM1, ZWINT, ISG20, GPR155, FHL1, CCNB2, SH3PXD2A, RAD9A, COL1A1, MYBL1, COL18A1, ABCA5, CAVIN3, FAM107A, COX10, RCBTB2, CDCA8, DDX60, TFCP2L1, SAA2, LAMA3, CACYBP, PDLIM4, LAMC2, CCL2, PLXDC2, LGALS3BP, SFT2D2, OVOL1, VPS13C, ZBTB43, TMC5, EPHB6, EDN1, RRM2, PLEC, DCBLD2, PDK1, MROH6, GBP2, FNDC3B, PMAIP1, SLC39A8, MT1X, TBL1XR1, H2AJ, NET1, HELLS, ENPP2, GAS6, CLIC5, ATP13A3, ESR1, PPM1K, RHOBTB3, FYN, ITGA1, CSF3R
